Paper: PMC7473899
Gene lists read by software from the paper's tables and supplementary files (Rummagene). Names were converted to human gene symbols, whatever the organism studied; row order is not kept.

Column: ajprenal.00077.2020.nxml--Target_Gene_Name
Genes (8): ACTB, CD2AP, NPHS1, RAB27A, RAB3A, RPH3A, SYNPO, WT1
